Gene lists read by software from the paper's tables and supplementary files (Rummagene). Names were converted to human gene symbols, whatever the organism studied; row order is not kept.

Genes (8): MYBL2, EZH2, CENPA, TTK, AURKA, CDCA8, PTTG1, CDCA7
Column: MGG3-8-e1126.nxml--Gene
Caption: et al., 2017; Chen et al., 2015; Gao et al., 2018; Gu et al., 201**4**  Functions of miRNAs in lung cancerTTKPTTG1MYBL2EZH2CENPACDCA8CDCA7AURKA

Paper: PMC7057089
